Paper: PMC6368565 (part 2 of 2)
Gene lists read by software from the paper's tables and supplementary files (Rummagene). Names were converted to human gene symbols, whatever the organism studied; row order is not kept.

Column: 41467_2019_8593_MOESM5_ESM.xlsx-P3_snv-geneName
Caption: Supplementary Data 2
Genes (324): ZNF845 ABTB3 ZNF256 MGAT5B UBE2U ADAMTS10 MKKS ZNF699 TAF6L DCAF4 MYF6 ABCA2 FAM13A GPATCH3 TRIM32 GP5 NCKAP1L C18orf54 ILK ADAMTS2 NSUN4 NCF2 PRX COL8A1 ZNF718 ALDH1A3 MAPK8IP3 CASS4 FLII FNDC5 PPA1 SCML4 RGMA DMBT1 PROM2 CCDC40 ZNF549 MYH9 RASAL2 CNGB1 PLEC DNAH9 KLHL1 SNX22 DSTYK CCT3 KIF17 CASQ1 EPB41 LTBP2 TNS3 OR10A4 COL11A2 ANGEL1 CAMKK2 ABL1 FUT8 MLLT3 HCFC2 SRGAP1 LRRC27 PPP2R5E ZNF599 ZNFX1 KRT12 RABEP2 TRANK1 PXDN ANK3 SLC19A2 ITPRID1 COL24A1 KLK6 PDSS1 ZNF664 ANKRD42 NELL2 RPL27 KIF21B MGA RIN1 ETFB HRNR TMEM234 VIRMA CNOT10 TRPM7 CPED1 GARIN4 ARHGEF10L CXCL11 ATM PTCD2 CNOT3 ENPP2 SPATA31H1 ZNF267 ZNF692 RASGRF2 UGT3A1 FNIP1 ITGB8 ULBP3 DNAJB6 SULF1 KANK2 CERT1 PASK TSPAN18 THEM4 SLC13A1 ZNF595 CCDC60 ZZEF1 CAMSAP2 RBM12 ZNF644 RSF1 EIF2AK4 MEF2D TICRR VAV2 E2F5 AKAP11 ARB2A MPL DNMT3A SEL1L2 CD180 KIAA1755 SLC22A7 SLC13A2 SYNE2 SPPL2C WLS ERC2 ZNF708 RGS22 CFAP69 POFUT3 ZSCAN20 KMT2C KCNH3 MCC MUS81 UFD1 ITSN1 ZNF346 GPRC6A LRRC8A ATP8A1 METTL13 ATP1A4 EPS8L3 GUSB NABP2 THBS2 FBN2 AKAP9 TLE5 PEX14 TRARG1 SPRR1B EHMT1 CHRNA1 LIPC RNF213 NODAL CARD10 FREM2 RHOA TTN RWDD1 FLNB FRYL NDUFS1 ZNF345 APP CNOT4 NBEAL2 BRD3 GGA1 GNMT LAMB1 SLC39A14 PLSCR4 UBA7 MYO5C USP6 MYO6 ZNF253 MYORG GPN3 PBX3 CNR1 RANBP2 ABCA3 SLC11A1 GJA10 AFDN ZNF420 GHRHR LRMDA COX11 MEN1 ZNF85 ABCA10 SPTBN5 ZNF566 SON NTN3 UBE2J1 CSPP1 WIPF1 DSCAM PPP1R1B S1PR3 USH2A DUOX2 BSND ZC3H11A ZNF660 ADRA1B LRBA RPH3A KANK1 LAMC2 METAP1 FRMD4A BMPR2 RERE MUC16 ZNF627 KIAA0232 FAM53C TP53 AP1G2 MS4A1 TRAM1 CYP20A1 DRC1 MYLK3 DTYMK PRSS22 EHHADH ACBD4 DNAH7 TRIM26 DCTN4 AIRE SEC23B SLC17A9 PAQR3 SERPINB1 ETFA UNC13C CREB3L2 VWF WNK4 VSIR FLOT1 NRAP ZNF485 CCDC28A TMEM131 SMG7 PFKP PSD DCD MCM3AP TSLIG3B TAPBPL NRG3 MYO1F BRD7 PCDHB3 AOPEP FKBP15 TRIM36 STON2 CNTNAP1 PAPPA2 DBI ZC3H7B MCHR1 ZNF304 NIP7 CNTRL ACACA INO80D KRT2 LINGO1 CP GOLGA2 MRPS28 OR52B6 PIP4K2A ZNF430 GSDMC PHKB ZNF416 LAMA5 NBEAL1 MAST3 FHOD3 SLC16A5 MELK HSPG2 CCDC150 MED13L COL6A3 ADPRHL1 SLC9A8 ZNF606 BRI3BP ZNF462 ERBB4 PKN2 ABTB1 MYH6 CYP2E1 TAB1 APTX LPCAT3

Column: 41467_2019_8593_MOESM5_ESM.xlsx-P4_snv-geneName
Caption: Supplementary Data 2
Genes (304): PDCD6IP ZNF682 COBL PLXNA2 ATP2B4 RFXAP DPH7 AMTN RCBTB1 BRD9 DLX2 TACC1 UBE3C ZNF277 CGN ZNF721 CAPN12 GXYLT2 UNC79 KLHL32 SWT1 DNAJC6 ADAMTSL4 DLL1 COL21A1 EGR1 ZNF208 NFIB ANO6 SLC25A1 DEFB124 ABCD3 SEC63 DHX8 LCLAT1 ACTL7A MGAT4C RET LATS1 HMGCLL1 SLC34A2 RNPC3 BNC1 A1CF NTM EMSY SUGP1 ZNF331 KIAA0753 HDAC7 IFNAR2 KRT23 CACNA1S ZNF431 VAV1 CCSER1 COL9A1 POLE UMAD1 NCS1 PSMD6 EVA1B ABCG5 AHNAK SLC16A12 SLC6A13 ACTN1 VAPB GOLT1A HECTD1 ASH1L EGFLAM CD244 RANBP3 MPHOSPH10 PRPSAP1 SH2D3C LIFR ZNF430 DCK CD300LF GRM7 SGO2 RECQL5 LAPTM4B TCF7L1 ROR1 RELN ESF1 BIRC6 PID1 NOTCH3 PPP1R13B VPS25 MCOLN1 IRF2BPL BLTP2 TAB2 ZACN SFTA2 IL26 HMCN2 KIF21A PAH UBR1 HIF3A CMTM7 SH3TC2 DMKN TPM2 ZFHX3 SERHL2 ZNF273 DLGAP2 MLH3 EIF4G1 EXO1 ZNF543 OVCH2 CYP24A1 MEX3D POLR3B ANKLE2 MKI67 GALNT18 CLASP2 CHD7 HCFC2 PRR12 RBSN HIF1A ZNF354C ZNF219 DOLPP1 PITPNM3 CIB4 TPM3 MYO5A TRAF3 THG1L RIC1 LRBA COL11A1 B3GAT3 ZNF556 ZNF730 DLGAP5 POLR1A THOC1 ATN1 WDR35 TRPC4AP ABHD12 ZNF616 SLC14A2 AGR3 BPTF CALR ZNF184 SOX6 RASSF9 ZNF384 TCHH CENPN ITGA9 RPS6KC1 NWD2 KIF2A KCNN3 AOX1 ZNF638 RECK SMC1B RAB12 IDH3A UBR2 SPINK5 PA2G4 FOXP1 PLIN1 PCDH20 NPAT ACADSB SLC38A4 RNASE10 LCOR KNTC1 CTNNA2 LARP1B ANKIB1 SPOCD1 GATAD1 TSC22D1 TEC EWSR1 KCNQ5 FREM2 EIF5B GRIN2D OR51F2 NDE1 ALX3 FKRP PTCH1 GPS2 PARP1 DOCK8 PLA2G4F APC2 APOD GSDMD MAPK8IP1 MRPL38 TXNRD2 LAMA1 FAM135B EARS2 IL11RA SATB1 CRYBG2 TJP2 SFI1 IQCH PHGDH FETUB MSMB GPR85 HTR1A PHGR1 MOV10L1 AMN1 SAXO6 HOXD8 DOCK6 ATP8A2 FAM216B OR5B2 ZNF160 BRD3 IPO9 MARK2 IFT80 SOAT2 STXBP2 XPO5 FAM161A WNT2 NDUFS4 PLEKHA2 TNFRSF13B NLRP6 HSPG2 ZNF28 ABCA1 MED21 MANBA TTN NSRP1 ATP6V1H SHROOM3 ACSS2 FASTKD5 ALPK1 NCKAP1L DICER1 MED25 CCDC148 ITIH1 PAX1 TNS1 KRTAP9-4 SYT13 ZNF528 UBR3 CIC AGBL3 HEATR5B ZNF724 ANKFN1 MTOR BAZ1B RNF6 STK25 CENPF ZBED8 ZNF577 PIK3CA GRPEL1 CENPK FCF1 NRCAM IWS1 HLTF MYH7B ZNF284 COPA DNAJB13 MAN1A1 SGK2 ZNF138 CYP1A2 TP53 ADGRA1 ARHGAP20

Column: 41467_2019_8593_MOESM5_ESM.xlsx-P5_snv-geneName
Caption: Supplementary Data 2
Genes (1783): LRRFIP1 DNHD1 CEP192 BCL6B ATAD5 KIF21A BRAF MDC1 CLEC4A PADI6 PKD1L1 USP43 COL16A1 PCDHB2 SMAD3 MMACHC FOXP2 ZNF773 ADRA1B EML4 GMEB1 RHOT2 ZNF560 DENND4B COQ5 ABCD2 ZNF142 OBSCN KCNA7 LAMA2 P3H2 WDR3 GRK4 LAPTM4A SEH1L SLC25A2 CHRND SIRT2 CACFD1 TPRN TEDC1 OR5T3 GNG7 CLEC2D CRB2 CHST5 NFIX RELL1 SLC18A1 FLCN PARP8 MTFMT MYO1F BTN3A1 SPG11 ISYNA1 ZBTB10 MAP3K2 CLRN1 CDIN1 SYT12 KITLG RHPN2 CORIN SREK1IP1 SPIDR RGL3 DDX60L MMP2 GDAP1 ZNF599 EIF5A KAZN SLA TGFBR3 PPIL6 CLCNKB FCMR GRIN2D HTR7 CFAP410 WWC1 LRRN4 AGTRAP F11 MAN2A1 GART LMTK2 EVA1C SECISBP2 ATP6V1C1 PMS2 ENPP4 RGCC UNC45B PPP1R12B MEAK7 AXIN2 PLEC TYK2 KLRD1 IGSF9 ZNF793 ASIC5 ITGA2 CCDC91 SPG7 WDR62 ATP2C2 RECQL4 ADAM12 SMC3 GSC FAH PPP2R2A ICE2 MROH2A BRIX1 CDC42BPA ABCB5 ZNF708 ADAMTS6 ANKRD11 ZNF43 SLC68A1 FBN3 LIPA PWP1 VWA8 ZBTB41 PPP4R2 CACNA1B BBS9 SNX20 PKD1L3 QTRT1 ATP2B4 PCNX3 CHRM3 TMEM245 POLL IFT20 ARK2C SYNPO ERMAP ABCD3 DDX59 ELFN1 CADM2 SIAH1 SYTL2 PREX2 SLC4A2 PGA5 TRIM56 AKIRIN1 INTS10 BICDL1 ZNF703 HPD COX15 KMT2A GRK3 USP15 CCDC33 SPATA17 PPARGC1A CRYBA1 STOX1 PCGF6 ANK2 FBXO24 PNLIPRP1 IWS1 ZNF547 RHO SPECC1 MUC5B GATA2 PEX12 SC5D FER1L6 POLG IMPA2 UMPS N4BP1 SIPA1L3 H4C4 CFL2 ATP2A3 TMC1 RPRD2 ASAP3 FRMD5 SND1 RBBP6 NSD3 IFT140 DRC4 SNCB RASSF3 TMEM168 ZC3H11D GGCX STEAP3 PTCH2 NIPBL PCDHGA8 MCF2L2 MYO10 NECTIN2 NXF1 CERS3 CABIN1 AQP6 PLEKHM2 FES LLGL2 PLEKHA4 PAK4 ABCA13 CMTM8 PTPN12 VIM MAPKBP1 ABCG8 C1RL NUMA1 NFIC HSPBAP1 AHDC1 INIP MMS19 FMNL3 KRTCAP3 PAPOLG NOP56 CYP2A13 NAGS SYN3 AXDND1 MUC2 LHX6 XPO6 LGMN NOTCH3 ECM1 TET2 RRP12 PSMF1 KLC1 DBT SCRIB NRBP2 POT1 FN1 DOCK10 RAB2B PTBP1 TANC1 CHKB COL28A1 PIGT GP6 ADD3 DPP3 AASS ABCG5 ABCF1 HS3ST2 ZHX1 ERBB3 AMHR2 CAPS RPL14 OR56B1 ZNF800 RNF213 SPON1 SPDEF CHERP CYP4Z1 TPI1 SAE1 KRT24 MLLT10 BRF1 POM121C POLR1B CPNE2 PHF11 ERCC3 ARVCF YTHDF1 EPM2A UTP25 TBXAS1 ANXA13 H2BC21 F5 SYNGAP1 SON INA NBEAL2 DNAH1 REDIC1 TIAM2 IARS2 VANGL1 SNX31 ARID1B TRIO OXNAD1 SMG8 DGKH KRTAP5-11 AP2A1 RHOT1 JAG1 ZNF569 LRTM3 VPS53 MIER2 HMBOX1 LPCAT4 ANXA9 KLHL14 NACC1 ZBTB47 KRTAP19-8 SMARCC1 EVC2 FBLN1 SLC25A12 MTHFD1L CLSTN2 RABGEF1 TAFA2 FBXL6 ZRANB1 SUPV3L1 ATP2A1 RB1 SACS ARHGAP31 WSCD2 RNF123 BCAT1 PDE1B STOML2 VWA5B2 ZFYVE28 FAAP24 FBXO48 IQCE SPATS2 PLIN4 ACAD10 PTPRU SBF1 PDE3A SLC35D1 USP22 TBC1D16 ADGRV1 ADAMTS16 PTPRO SHOC1 NOSIP ASPM FGL1 ACTL7A TOGARAM1 ZNF253 CSK COL15A1 CHST13 GJC3 GIGYF1 ADAMTS18 SESN1 SRP54 ANXA2 SUPT20H NF1 MX1 ING5 PLPPR3 COLEC12 EPHB1 CISD1 C7 AIPL1 MAN1B1 RUNX1 DIABLO FEZF1 SLC22A24 BTBD1 IL2RA TRAK1 RBM27 HSPG2 ARMC6 DNM2 GPN2 FRMD8 MED23 PPA1 GYS2 MAPK8IP2 ZNF324B CPLANE2 KBTBD3 DPF3 GPS1 ARMC2 DPAGT1 TNRC6B SLC8A2 MUC16 TSPYL6 PRSS36 EIF4G2 TOP6BL GJA9 WNT10A ITGA2B TRIM4 DNAH14 EXD2 DEUP1 TM7SF3 ABHD16A HCLS1 LRRC4 SH3YL1 COG5 TOP1MT TLR3 OR10S1 IRAG2 MAML3 SEL1L2 KCNK5 AFDN STN1 CHORDC1 CNGB3 TUBA3C MYLK NLRP12 CAND1 FASN MYH8 EWSR1 AAMP RYR2 CDKAL1 RHOBTB3 SGCZ ZNF263 PHLDB2 CEP290 BLTP3A TRPV4 CUL9 SRPRA KDM1A COL11A1 BICRA URGCP CASS4 NRXN2 SPATA31H1 CHML COL14A1 ITGB3 WWP1 NFKBIZ NRTN DPYSL4 C2 WDR93 SF3B3 PLXNB2 HAS1 DIPK1A KIFBP PPP1R9B B3GNT3 ACER2 SPTAN1 TOM1 URI1 VNN2 NFKBIB TBC1D4 SCN4A C1orf87 FRMPD2 MCCC1 NPRL3 CCL26 RNF182 PRKAB1 ELP1 LHX3 FOXD2 FMO5 BPIFB1 PPM1E C2CD2L LAMA3 BLTP3B ZNF559 CCDC180 C1orf54 CUX1 INSRR NALCN MME IL1A ITGA10 PCDHB3 PPP2R5B CDK6 ABI3BP MFN2 RIT2 LPA TRPC4AP SLTM HSF5 CFAP221 SEC14L2 PROS1 OSBPL10 LRRIQ1 TMCC3 CILK1 SERPING1 ZNF93 NOTCH2 FHIT IFT122 CACNA1I ZZEF1 S100A11 LAMB4 FIGN TNC RNF4 EDRF1 OR4M1 SLCO3A1 HERC1 CACTIN TAS1R2 GAD2 HELQ PLCB1 ALDH1A3 ZNF7 KCNT2 QPCT ATXN7L3B CYP3A43 ST3GAL3 CNGB1 WASHC5 S100A13 COPG1 TACC2 JUP SYNE1 RNF13 PAPSS1 MSRA AICDA SNRPE FEM1B PDPK1 ZNF211 ATP6V1C2 DMRTA2 NDST3 ACSM1 TACC3 HSF1 TEAD1 TSPOAP1 HEY2 SCAI MMAB GIMD1 SPTBN4 TFEC COMT YBEY FOXK1 TTC32 H2AC14 GXYLT2 TANC2 PHF20 HR POMT1 GGA3 TRMT13 VMP1 TRIM32 SCARF1 NUBP1 ARPP21 NRXN3 OR4C11 ZSWIM4 HEATR1 POLE ANKRD36 CDH9 FRMD3 HDAC9 AGPAT2 RGS17 GALK2 AGBL1 UBE3B JAG2 LIG3 SCNM1 NEK8 SEZ6 ZNF141 KIF13A TNFSF10 SH3D19 DNAH7 PSTPIP2 MTR ELP6 FRYL FBXL20 IQSEC3 ENO1 IFT88 MROH5 ERCC2 ETNK2 AMBN DNAH17 CEP350 PPIG PLXNA1 RBBP8NL RNF6 ZBP1 MATK ADAMTS17 CCAR1 AFG3L2 ATP8A1 DAB1 MAP2K2 SAMM50 LMF2 TRIM26 UAP1 XRCC5 SETX CEP112 TRMT10B VIL1 DLGAP2 PCDH12 ARL14EP MANEA ATG2B CPSF1 SHC2 KCNMA1 KIFC2 TIPARP NLE1 EPHB6 L2HGDH PXK RAD51AP2 SPAG17 SIRT1 EYA4 TAFA1 FCRL2 SKIDA1 TCN1 DECR1 JAZF1 LCAT CXCR1 HLA-DOB VWA2 CNOT10 ANKRD17 PPFIA2 RAPGEF1 JAM2 UBOX5 TRIM13 MRPL27 SETD2 HIPK1 STAT4 FANCA PCDHA3 C6 BMP4 PLA2G3 NWD2 TMPRSS9 SATB2 TTC7B SMTNL1 CAPRIN1 TUT7 GATAD2B AMPD2 RBBP9 USP6 TRMT44 KCP SLC13A4 PARVB MYBPC1 GNAT3 PRKAR2B KRT6A HSPBP1 GPR132 SLC35D3 NCOA6 CDKL2 EDN1 TULP1 PPP1R15B FNDC3A MYO5A KANK1 EPAS1 KIF1B STARD3 RBMS1 GIPC2 RBM6 BRD10 SAA2 NDUFS3 DHRS13 MCMDC2 MRPL46 SENP7 MRPS5 FMNL1 CHN2 NPTXR DLC1 SLIT3 CCDC102A COL6A1 IPO5 MAP2 ACP1 KIF20B DPYD EPHB2 PSMD11 RASAL1 MLKL P2RX6 USP48 LAMA1 RAB35 OGDH PIP LCORL TRAK2 CRNN TSC2 FLAD1 KLHDC3 ZNF175 PRDM2 RANBP1 TECPR2 HDAC4 CSPP1 GPATCH2L SLC38A7 PEX5L OR7A10 PSMA8 OR2M3 DONSON JAM3 EXT2 NYNRIN KIF5A VPS52 TP53TG3D PLEKHG6 ROBO3 FREM1 ZCCHC17 UGT2A1 SKAP1 TMBIM6 COQ10A ARHGAP27 GBA2 SLC22A2 MORC3 EPG5 PLEKHO1 TIMP2 PLAT GPATCH1 GP1BA MED1 HTT XKR9 ASPSCR1 CCDC68 PDE11A TTK FBXO31 GRIP1 SLCO1B3 CLEC4G SRPK1 GRIN2B GTF2F1 KANK4 ESCO1 BRPF1 ADGRL3 PLEKHG1 INPP5J ANGPTL4 H1-0 CLHC1 RSU1 VPS13D UGT2B10 MAML1 RPIA GLI2 CATSPERB TP53I13 CDH18 FAM227A CDK5RAP3 CCDC73 DNAH3 WT1 PER3 TSEN54 TRA2B MYO3A NUMBL CLEC14A CDH12 GLI3 MAGI2 PMFBP1 NEMF ZNF423 STRN3 RALGPS1 FAT3 PCID2 FAM219A OR13C4 ZBED5 CCDC181 RXRA PNPLA7 KIZ TTYH3 LIMK2 KCNK2 TIPRL PLPP2 KY MUC4 XDH SMG7 CTTN KYAT3 CHD7 NLRP7 PCCB HHIP CYP2C19 TDRKH RALGAPA2 POMGNT1 NECTIN4 TMEM147 AFF1 SCAMP3 HLA-G DYNC1H1 LRP2 ABHD16B ARID4B PNKD GNA12 MEGF8 ITPR2 NLRP4 CSN2 TMEM201 ZNF554 FLOT1 PRKAA2 NFATC3 SAFB ASRGL1 CCL27 TTC8 IKZF4 CFAP298 NLRP14 DPP10 MYO6 CNTN4 MLH3 IKBKB FASLG ORAI1 YOD1 DNAH8 TEX35 HSD11B1L ATG7 LHCGR POU2F1 NCKAP1L NDST1 NOL9 XPOT ZNF518B CCM2 ZNF14 ASGR2 DENND2A TEX10 TNFRSF4 APOL3 DAW1 MAGI3 ADGRA3 DQX1 FGG PGLYRP2 ADAM32 SPIRE2 SLC6A3 IGF1 SLC4A11 SAG MSRB3 OR9G4 MICAL3 FCER1G NUP153 BEND4 ANGPTL1 PLCB3 MS4A2 TSPAN11 TENM3 TBC1D22B PDE4B ARMH3 NSD2 THNSL2 ZNF583 ZNF710 SSX2IP KMT5C LPCAT1 MEX3D PRPF19 LAMA4 GRM1 NANOS2 ZNF384 TRPM4 LRRIQ4 SKOR1 UBR4 COL6A3 PTPN14 TANGO6 DNM1 C2CD3 SCNN1A C3orf70 FOXN3 CASP4 RBM33 CSPG4 LRCH1 CARD6 TRAPPC9 TIA1 HAUS1 ZFC3H1 POLR3GL CUBN OR9K2 PCDHA5 PIK3CA CASP8AP2 MEST FCRLA SIL1 CLCNKA SNX4 AFTPH ZC3H11A GSTP1 SLC10A2 FNDC7 STAC3 PACS2 C8orf34 DNAH2 KCNJ3 ANKH MROH2B TOR1AIP2 LSS DACH1 RYR1 AKAP6 KLK4 PCDHA10 LMNB2 ATP6V0C RERE ZNF236 SLC25A18 SLC3A1 PLB1 CENPC APOBEC3D VPS37A GPAA1 PPFIA1 XPO1 RAD18 TF PKP2 TRPM1 ARMC5 DPCD ITSN1 DIAPH1 TENM2 STAM2 POTEA SMAD2 ZSCAN22 PHACTR1 EPB41L1 NBPF3 BRWD1 TTYH1 MMRN2 SETDB2 ATP2B2 COL9A3 AGRN EFNA1 NAGLU GREB1L WIPF1 TRIM48 TXNRD1 ZBED8L CTTNBP2NL HDGFL2 RAI14 ANO4 POLR3G H1-7 ITGA5 CHD4 AKAP8L OTOA TNS2 BPTF RRM2 ZNF823 ZNF219 EPC1 SORBS2 AFM CEP164 SRRT PCLO PKHD1L1 PDZRN4 TUBB3 GSK3B ASAP1 PBXIP1 GTPBP2 ZNF862 CEMIP2 CSRP2 AGAP3 CACNA1S LPIN1 PTPRG TMEM94 KCNA3 CST7 NSUN2 ADRA1A MUCL3 FLNC ANK3 ZNF846 CUX2 SV2C COL25A1 PCDHGA4 RHOBTB1 UBN2 TMPRSS6 C5 USH2A ZBTB39 GLYCTK ZNF451 DSP SGK2 SLC5A2 GFUS TEK OTUD4 TPR CFH MIMS2 RB1CC1 HMMR WWC2 THBS2 DTL VTI1A ZNF160 CHRNB3 CKAP5 MARK2 CELF4 MRPL20 VWF DCC PDC FAT2 RIN3 PC HNRNPUL1 ZNF679 TBXT SPHKAP ZUP1 FRY OSBPL8 IGSF22 CCDC40 PDE6C LTBP2 CEP295 ACTG1 GUCD1 TAF1B ABCC4 MOB1B XRRA1 FABP5 SNRPD3 MKI67 ABCA12 SHKBP1 VCPKMT MTRES1 NUP160 ASS1 TWF1 ZNF469 STIP1 SCN11A SLCO2A1 BLTP2 EYS FADS2 DCHS2 ETF1 COL4A2 MYO1A TMEM255B ARFGAP1 HIF3A ATP13A4 TAS2R46 PROKR1 RFTN2 SNTB1 REPS1 ATRN KLHL29 MICALL2 MCM2 MAPK8 KIF26B GNAS BRIP1 NIN LRMDA ABCC5 PAFAH1B2 HSD17B2 TUFT1 TMEM63A PDE10A PATE1 PCBP3 TTLL9 DIS3 IRS1 TCF7L2 GNAT1 SRRM2 ZNF681 RIMBP2 NUDT17 ARHGAP42 GPR155 SLC9C2 DNAH10 SBK2 PDE8A HYAL4 TGM5 OTOP2 YES1 PAFAH2 SCARB1 DIAPH3 WDR1 OCA2 CCDC27 PRKCI KLHL6 ANTKMT SNX16 SLITRK3 SATB1 NFKBIA GIMAP2 C9orf152 TMEM62 GYPA LYST ARMC7 APOB ZKSCAN3 SH3BP5L MNAT1 GUCA2B KIF26A ZNF83 FAM13A DDX49 NRDE2 PUM1 WNK1 EVI2A GMPR2 PAX6 HAP1 SLC43A1 PLEKHA6 CHD6 KNTC1 SFMBT2 SETD5 SPMIP11 SORCS3 ERICH6 NPC1 METTL1 ATG16L1 LRRC8B ZNF281 KRTAP21-1 ERBB2 SF3B4 IL22RA2 TARM1 NDUFS2 SLC9A8 TP63 LRRC66 POLI GPA33 ADGRF1 KCTD3 GPATCH2 EXOSC1 RNF19B ASPHD1 ZSWIM3 DMKN STAB2 TDP1 C4orf17 SMARCA4 NBAS TRPV3 UNC13D RAB24 GLG1 RBL2 NFS1 AHNAK2 FBXO43 RECK SLC52A2 SHPRH STARD9 ZNF112 ATP13A2 FUT8 CCL21 COL5A1 METTL15 OR1L1 FLG ADCYAP1R1 ASL TCTN1 ATP1A4 DEK TRIOBP SAP130 JMJD4 LAPTM5 LMBRD1 CSH2 NOS3 SPOCK1 PRUNE2 OR10C1 KALRN TOGARAM2 MDH1B ENKUR ATAT1 PDE4DIP KSR1 COL5A3 ARL8B EIF2B3 LIMK1 IGFN1 CCAR2 PRR12 UBN1 MUC12 JHY ZBBX TMEM140 COMMD9 NPLOC4 APOA2 GSS AMN1 ARHGAP9 DLGAP4 ZNF212 DNM3 MAVS CCL18 PEX19 SLC5A5 NRROS EPOR ATR SNTG1 MTA1 PDE8B SUCLA2 TNKS BECN1 NPTN NDRG4 DRC8 CMPK1 SENP1 MRPL22 ADAMTS5 PTPN18 LRP1 COL4A4 MAPK7 TECPR1 APTX EIF3L NAB2 PRG4 NFRKB SFXN3 AHR MMRN1 COA7 SSH2 C9orf85 IFNL2 PITHD1 ALPI CHEK1 TRIM21 DHX8 ZNF404 CASKIN1 CCT7 MACF1 ZNF763 LRRC3 UBAP2 SURF6 NLN LSR LRRC26 ACO1 ZNF730 ZNF546 ANO3 PDGFRB DNAAF9 HOOK2 ELN TNRC6C HSD17B1 OTUD7B CFAP43 GARIN3 SHCBP1L NSRP1 KRT80 CHST6 FUT2 MIDN LRRC8C DNAH11 EHHADH KIF22 UNC5A PGR MYT1L RASGRF1 ABCA4 C1orf198 APAF1 KMT2D PTPRB RDH12 MYOF MIX23 PRODH2 RHBDL3 SYT17 ELOVL5 ADAP1 MEGF6 OR5L1 SLBP MINAR1 INPP5K AMTN MAG APOLD1 BMPR1B OXA1L KLC4 GPATCH8 CCL23 ZNF347 PACS1 MEGF10 MTMR6 SGCD SCN3B PKDREJ DDX25 KCNN3 PLEKHG2 ZFP28 ATP10D PRDM9 ZNF574 NRG1 DOCK5 SNX5 OR7E24 MAJIN CYFIP2 TPP2 AGPS ROM1 WDR7 ZNF573 QRSL1 RAB3IL1 KCNJ9 SMO MYH10 SKOR2 CACNA1D ARHGEF11 PCOLCE2 MAGEL2 TMC8 PCDH17 GOLGA7 TLR4 DPM1 B3GNT6 TBX20 GAL3ST2 CD2AP ZNF516 PRKDC PDHX KBTBD7 SLC7A5 TOPORS PLA2G12B SAMD12 SLC6A5 SIDT2 GABRR2 TNIP1 PSMC2 TASOR2 ATF3 EHBP1L1 OSBPL2 BLMH C1orf146 ZNF470 TIAM1 AGL ARHGAP29 SRR FOXG1 U2AF2 DIP2A CA4 DFFB TUBB PLAAT4 ZEB1 MAP7 ICE1 SEC23B PHETA1 KIAA0586 KIF9 ENOX1 ESS2 GNPTAB ZNF655 TDRD5 EHD2 WFDC3 IK C12orf76 MTA2 WEE1 AHCTF1 DBX1 CSMD3 BTN3A2 NEB EP400 VPS11 RBM12 FOXN4 F2 GRK6 EIF2AK3 CSF3R ANKRD55 CLDN22 PSMA3 RET MYCN LRP1B POP7 TDRD12 ANTXR1 DEPDC5 ANAPC16 TEC ANKRD54 DMBT1 POU6F1 MYH3 SNX19 BRCA1 SOS2 PNN MDGA1 LRP4 IFFO2 OR2T11 ARHGAP11A ABCC9 OR10A7 SLC5A11 HTR1A BEND7 CELSR1 SLC6A4 MAN1C1 ECPAS SPTBN1 PPP2R3A IL6R B4GALNT3 LTN1 TRIB2 MYO18A CARD10 ZNF99 ACAP2 SPMAP2L CASQ2 TTN SCN4B CPLANE1 MAPK12 ZNF492 IQCN MBNL2 ATP2C1 PITPNM2 PCYT1A DICER1 EPHA1 KIF1C FADS3 XRN1 AREL1 LIG1 GPR61 COL17A1 WNK4 POLR2H KMT2B ZNF148 MIA3 TMEM231 TERF2 CNKSR1 CTNNA1 BACE2 GNAZ SMURF2 SLC16A5 IDH3B EPS8 RASEF ISM2 FHOD3 DDC SLC5A7 ALG2 ZNF816 RNASET2 XIRP2 AKR1C8 MEX3C EVC PNLIPRP3 COL10A1 CFAP69 CENPP PPP1R12A GNS GCNT2 ZNF678 TRIM58 ATXN7L2 SSR1 PLCL1 KANSL3 PXDNL SPTA1 ASPG A1CF FMO3 ZNF444 NPR2 FAM162B MYO18B ARF5 IRAG1 TTC39A PTPRM STAG1 CADPS STAT1 UQCRB TSHZ3 DNAH5 ZFP69 PLXNA4 FAAP20 TBP CDCA8 MPZL3 PKLR MYO15A UBE2H TPO RPTOR USP3 PRKG2 SIPA1L1 FAM170B FSIP2 MIDEAS ZNF280D WASF2 CASR MUC17 DCAF1 ATP11B CHTF8 EGFR LRBA MAST1 ITSN2 NLRP5 SLC35A1 PPAT PITX1 EFCAB5 ATRNL1 MGAT5 ZNF107 MAN2C1 FLG2 AGR2 AKAP9 ITGA8 CDRT4 HEPHL1 PCARE ARHGAP20 ZNF496 CER1 HPS3 TNFAIP3 FAM110A WASHC2C

Column: 41467_2019_8593_MOESM5_ESM.xlsx-P6_snv-geneName
Caption: Supplementary Data 2
Genes (259): GRM3 CTH DNAAF9 FGD6 ZFYVE26 MRPS23 GET4 PAPSS1 ADAT1 ADAR METTL6 CCDC81 PIP4K2B KIAA1217 UGT3A2 DCTN1 THSD7A ZNF700 ACO1 PKD1 SNAP91 GOLGB1 HDGFL2 FER1L5 FNDC3B TP53 ARMC8 RSF1 ZNF441 HAUS4 CUZD1 ADGRF1 URB2 SNTG1 ZNF132 WNT3 ASXL2 TTN ZNF430 RUNX2 ZC2HC1A ZNF845 ENPP7 ZCCHC7 TYK2 ZNF844 AKT1 MACROD2 APRT ZNF12 PDE6D AMFR TBXA2R AIPL1 UROC1 FNBP4 MMAB DNAH8 TVP23A LINGO1 ABCC12 TP53I13 SCGB2A2 UGT2B10 FLNC ARHGAP20 TLK2 BRF1 TCHH RBAK STOML1 CPAMD8 ZNF680 ADAM30 LGR5 ABCA13 BSDC1 CDKL1 PBLD LAMA2 MYO3A PCDH17 SMARCAD1 SAR1A FAM161A GAPDHS PTPN13 RYR1 TRPM6 ADCY2 C8orf34 RETNLB KCNH1 MYO7A CHD2 SI TPH1 PEG10 PALLD ZNF738 CDHR3 AFF3 CTTNBP2 DNAJC9 DENND11 MAP4K3 MTR MSRB1 FCHO1 COL28A1 HK1 GRM7 ZNF695 DYRK4 PCDHA13 TARS2 ZNF407 TRIOBP NUGGC CREBZF DHX8 MYH3 CDK13 CTTNBP2NL SLC11A1 GOLGA2 ZNF660 PAX6 SAXO1 MAP3K11 CACNG4 GREB1 ADA2 AHRR SETD2 BDNF LILRA3 FBXO8 GJA5 SNX13 DTNB EPHA5 UMPS WASHC4 MAP3K2 DYNC1H1 GIT1 P2RX4 GC OPRM1 AGR3 CRNKL1 CALCOCO2 GALNT14 VIPAS39 LOC728392 CARNS1 SLC22A10 FAM13A NELL1 ABCA2 ALDH3A2 KRT75 SPEM2 RMND5B GBA2 TUT7 TTC21B CEP89 SPOP TSBP1 RAPGEF3 PIP5K1B SMTN SVEP1 ATP6V0A2 NR1H2 ADGB CNOT2 DDB1 NR1H4 SACK1H KLHL20 GALR3 PGAM2 DDX6 PARD6B LRRN4 VARS2 CCDC171 FHOD3 SLC9C1 MYO19 HNRNPA3 TDO2 SLC2A2 PKHD1L1 DMRT3 PTCH1 KAT2B SLCO4C1 SLC45A2 TRIM50 MBNL1 RTRAF ABCC9 WWOX USP42 MFHAS1 UBE2Z RABGGTB SCMH1 NCR3LG1 CTSV WDFY4 OBSCN RIF1 INTS15 RTN4 FRAS1 TG EVA1C ZMYND15 CCDC126 ZNF750 TOGARAM1 CADPS ZMYM6 TXNDC9 THAP2 ZNF92 CDAN1 NECTIN1 NPC1 IFRD1 RAVER2 STT3A HIF3A TUT4 ASAP1 CCBE1 H3C2 SCEL DNAH6 TM6SF1 ZNF730 NTN1 HDAC9 NCAPH2 CD55 CALR BCKDK HOATZ APTX UPB1 GALNT5 WDR31 SLA2 SHOC2
